Source: Rummagene, which extracts columns of genes from supplementary tables. Genes are given as human symbols even where the study used another organism, and not in the table's order.

Genes (67): CADM4 CERS6 CD24 CDKL5 UBR1 CBFB DHCR24 LCN2 FOXM1 VIM PRSS23 OVOL1 SKIL POGLUT3 CDH13 PTPRU PCDHB5 IL1RAP IFIT5 MCAM INSIG1 SCARA3 MYO5C HTRA1 ST3GAL5 DOCK4 ABCG2 GBP2 TNC CSRP1 EIF2AK4 RAVER2 NDRG1 CYGB C12orf75 STX12 LRP8 SPANXA2 TP53 PPP4R4 HMGCS1 OLR1 MYO5A ACACA GLG1 SLC1A4 PARM1 ADTRP KLF10 SLC7A11 PGD S100A7 SPTSSB SPANXC NIPAL4 MLKL TMPRSS4 S100A9 CFI TGFBI SCD LBH LYPD6B CASP14 ACSS2 TBC1D8 STC1
Column: 41388_2017_32_MOESM2_ESM.xlsx-final-res-Gene_Symbol
Caption: samples from over-confluent pBabe, wild-type p53, and parental and metastatic lesion-derived G245D mutant p53 UM-SCC-**1**  Supplemental Table S1

Paper: PMC5844800
